Gene lists read by software from the paper's tables and supplementary files (Rummagene). Names were converted to human gene symbols, whatever the organism studied; row order is not kept.

Genes (8): CCL22, IL13, IL4, IL7, IL10, IL5, IL1RN, IL2
Column: v1.xml-Table_2-Cytokine

Genes (9): IL1RN, IL2, CCL22, IL5, IL6, IL4, IL10, IL13, IL7
Column: v1.xml-Table_3-Cytokine; v1.xml-Table_4-Dependent_variable_Acute_pain_Log-ratio_transformed_time_moderate-severe_pain_over_POD0_2

Paper: PMC11437349
